Gene lists read by software from the paper's tables and supplementary files (Rummagene). Names were converted to human gene symbols, whatever the organism studied; row order is not kept.

Genes (6): ERICH2, FIBIN, AQP5, KLHDC7B, ANGPTL4, PDK4
Column: 42003_2024_7231_MOESM4_ESM.xlsx-Document1_Venn_List_Astro_FB1_F-GeneID; 42003_2024_7231_MOESM4_ESM.xlsx-Document1_Venn_List_Astro_FB1_F-name

Genes (523): WDFY2, HSPA9, NXPH4, PLA2G4A, NRN1, WIPI1, EGFL6, EXOSC5, ZBTB7B, SH2D2A, ZNF829, SCN7A, FOXF1, PYCR1, MPP7, LAMP3, ARHGEF2, PPEF1, DKK1, CNGA3, EXOSC6, CMKLR2, GBP5, MARCHF1, C3orf80, APOL6, GARS1, ULBP1, NALF2, CHURC1-FNTB, CDKN1A, STEAP3, ETV7, TLR4, TNNT1, SLC2A10, TBL1X, RMND5A, MIA2, CASP4, DUSP4, HOXC13, TGIF1, FIBIN, ZSWIM3, GPAT3, EIF3CL, KLF4, C16orf96, NKD2, MOV10L1, RBM47, EIF4EBP1, FXYD5, RNF125, FTH1, QRICH2, BACE2, SIM2, TNFRSF10D, HAX1, BLM, RASEF, ALAS2, CCNG1, DDX4, H1-0, NKX2-5, SLC7A3, SPOCK2, FGF18, RAPGEF4, DDIT4, RAB32, RGS8, MOCOS, LCN9, CLMP, TIMM44, GRPEL2, SHMT2, VWCE, TXNRD1, LCNL1, RASL10B, IER5L, SLC38A1, BNC1, RAB33A, DOCK8, MARK1, SH3BGR, BSPRY, BGN, JAG2, DUSP9, UNC5B, LOC102723996, CEBPA, CHMP4C, NFIL3, ASNS, IL31RA, TBXAS1, CAMSAP3, ENTPD3, BBC3, CASS4, GDF15, KCNJ3, BRINP2, SGTB, TNFRSF9, TERB1, TMEM88, STRIT1, TAF4B, HERC5, CYP26A1, EPHA6, HLA-DQB1, SPHK1, CASP5, EEF1A2, VEGFA, FAM110B, ZMAT4, GAB2, TRIM38, HLCS, HLA-DMB, PCSK1, DHRS3, GPR157, AEN, HTR7, PLIN5, GHITM, PITPNM3, NIBAN1, TMEM156, GPX3, PRR35, TCEA1, STEAP2, IGFN1, SLC7A5, RASGRF2, SPINK2, RIMS3, GABRA4, SLC6A20, C4orf17, UCN, TLE2, PIK3CG, EML2, ATF5, UCHL1, PPARGC1A, GAREM2, NUPR1, OPLAH, IZUMO1, FTL, SGCG, RENBP, EIF2S2, LRATD1, CLMN, KCNG1, TRPM2, SHOC1, PDK4, C19orf73, SLC47A1, MYO1A, IFNLR1, LYN, LRRN4CL, FAM89A, ITGA9, RAB3IL1, DOCK11, AREG, STX3, SLC38A2, VAV1, CCPG1, CD55, PSMG1, EMILIN2, RHEBL1, TCERG1L, SPATA22, HSD17B14, COXFA4L2, CEL, SCN4A, FBXO2, PHGDH, KCNB2, KIAA1549, SLC1A5, TULP3, NMNAT2, TNFRSF10A, HMOX1, HTATIP2, TEX46, ERRFI1, GRB10, TNFRSF10C, AIMP2, TRIM16, EIF1B, GPNMB, GLB1L3, PNMA5, PLAC1, TUBE1, PRDM16, CEBPG, SORCS1, TWIST1, SLC8A2, ALX1, SLC7A1, PIM3, MTHFD2, PTGDS, CPEB1, EIF1, XBP1, BCAT1, FOXB1, NANOS1, PTPRN, TRIML2, INSC, CEBPB, ADM2, IL1A, ANGPTL4, EVI2A, SEPHS2, CHAC1, RASL11A, P2RY12, IL17RE, BEX2, FAIM2, EEIG1, SLC43A1, CARS1, H4C2, H2AC25, CADM2, PKHD1L1, TARS1, IFRD1, SESN2, RNF187, YARS1, MID1IP1, CABLES1, SARS1, HRH4, CCBE1, P4HA2, KLF15, DMRT3, FBLL1, TBX3, PLA2G4C, HK2, TMCC3, HKDC1, KCTD16, SELP, ZNF773, TP53RK, CSNK2A3, MKNK2, IARS1, LRRC61, TP53, IKZF3, GPR160, TLCD2, GPRIN3, CDKL2, TAMALIN, TTC39A, EYA4, ADARB2, ARHGAP9, SLC7A11, ZNF419, SLC6A9, GOT1, ELOVL7, CADPS, STK32A, BLVRB, C2orf66, TES, ARHGAP8, GTPBP2, GATA4, NDUFAF2, H2BC26, KCNJ4, NCOA7, CRYBA2, F2RL2, TBL1Y, SMOX, PAPPA, ZBTB21, SLC4A5, TRIB3, DIRAS1, H2BC6, LHX8, GCKR, ISL2, SLFN5, DGKE, RSPH6A, OVOL2, HERPUD1, SP9, AMPD3, HLA-DQA1, HELT, NPAS1, SRXN1, GALR1, MAP3K15, MTMR8, SPATA18, LSMEM1, SERPINE2, HEY2, TFAP4, RUBCNL, CPT1A, FOXD1, EPHA8, STXBP2, FBXO10, THEMIS, TAL1, KLHDC7B, IL2RB, LONP1, KLHL14, TAC1, PPP1R15A, INHBE, HAUS7, TSLP, SLC16A1, HMX3, TPD52L1, ANGPTL5, FGF7, PTH2R, PMAIP1, TBX2, PCDH19, ICOSLG, FDXR, OSGIN1, RHOXF1, SYTL1, ISLR2, ITGB3, RPP25, MAPK8IP2, ATF3, UAP1L1, MCOLN3, LARP6, FLRT1, CRYBG2, LRRC25, TEX11, HMGA1, CMTM7, SLN, EFNA5, EIF4EBP3, KCNT2, NPIPB2, IL22RA1, SLC39A12, RPA4, PLCG2, CYP1A1, FUT1, MARS1, FUT3, JDP2, PPARG, ONECUT3, PSPH, SLC3A2, PABPC1L, DDIT3, CPNE7, ATF4, GPRC5A, C14orf39, GALNTL5, KDM6B, ATP6V0D2, SULT1C2, CTH, KLF11, ARAP3, HAP1, ALDH3A1, KCNE4, CASP1, NARS1, DOK5, SACK1B, EPRS1, PNMA6A, CBS, SIPA1L2, TNFRSF10B, RAB39B, PCK2, NCF2, BMP2, SLC22A31, KCNA5, ESRP1, ERICH2, ARG2, SQSTM1, MYO5B, MSC, FOXQ1, SLC16A6, MAL2, ANKRD7, FOXP2, SLC13A3, CTSC, CALCA, EPB41L4B, UPP1, PEX5L, ACKR3, OLIG2, ANKRD18A, CCDC62, SLC10A4, LOC102724560, MTNR1B, TNFSF9, RAB11FIP4, PLD6, CDKN2A, PANX2, LRRK1, ADM, SH3PXD2A, STC2, ZNF385C, HRK, CHRNA9, MOSPD1, ERFE, CREB3L1, DCT, GABRA2, TSC22D3, DMGDH, TLDC2, KLC3, LMO4, ALDH2, ISG20, RGS16, MTHFD1L, TRIM72, WARS1, KCNK10, AQP5, CDK5R1, ERN1, ZIC5, OTOG, CARD16, CASP10, EFCC1, AKNA, SCG2, INPP5B, PSAT1, SULT1A1, MAFG, FOLR3, ALDH1L2, PTER, PCDH1, RCAN1, MIOX, SACK1G, CCSER1, GCNA, ALPK1, WNT7B, SH3KBP1, XPOT, ADGRA2, BLTP3A, DDR2
Column: 42003_2024_7231_MOESM4_ESM.xlsx-Astrocytes_FB1_FC_2_adj0_05_831-GeneID

Genes (523): ATF3, ERN1, ITGA9, SPHK1, EEIG1, MKNK2, TULP3, VEGFA, TAC1, KCNA5, APOL6, FOXP2, ADM2, SEPHS2, TUBE1, PTGDS, KDM6B, SLC43A1, CEBPB, BCAT1, HAX1, RAB39B, BMP2, MAFG, CMKLR2, MAL2, ADGRA2, MYO5B, PPEF1, C14orf39, H2BC6, TEX46, ANGPTL4, TLE2, C4orf17, GPRC5A, PIM3, AMPD3, PRR35, GPR160, ZSWIM3, CDKN1A, HERC5, CASP1, TNNT1, CARD16, AQP5, GPNMB, SIM2, CPT1A, SRXN1, RAB11FIP4, SMOX, LRATD1, PSMG1, DDX4, IL1A, HMX3, CMTM7, GPAT3, PCSK1, IL22RA1, CTH, CRYBA2, GRB10, SP9, TBX3, CCPG1, CCBE1, BACE2, UCN, CEBPA, FOLR3, LCNL1, TES, RHEBL1, AREG, SESN2, NDUFAF2, SYTL1, ELOVL7, SLN, LSMEM1, TWIST1, SLC2A10, MARK1, TP53RK, HAUS7, SQSTM1, PDK4, F2RL2, ALPK1, PEX5L, RSPH6A, TNFRSF10C, SPATA18, DUSP9, AKNA, TPD52L1, HSPA9, SARS1, HLA-DMB, MTHFD1L, BLM, UAP1L1, EPHA6, CCNG1, TARS1, SULT1A1, HEY2, CREB3L1, SULT1C2, C3orf80, TERB1, CBS, TAF4B, CYP1A1, FTL, ATF4, TCEAL6, SERPINE2, STEAP2, NCF2, PNMA6A, FAIM2, BEX2, VWCE, ARHGAP8, SLC39A12, SLC7A1, ISG20, GPRIN3, BSPRY, PPARGC1A, ARHGAP9, CAMSAP3, HRK, ATF5, RASEF, SLC4A5, DUSP4, HERPUD1, FOXQ1, KCNG1, MCOLN3, ITGB3, HKDC1, OPLAH, PCDH19, HTATIP2, ERFE, RASL10B, NPAS1, MIOX, PSAT1, ANGPTL5, CASP5, ERRFI1, NANOS1, BNC1, GAREM2, HOXC13, CYP26A1, HMOX1, SLC6A9, KCNB2, PKHD1L1, PCK2, ERICH2, TSC22D3, FIBIN, SCN7A, KLC3, TMEM156, CPNE7, PRDM16, IER5L, LRRC25, TRIM16, GPX3, SLC3A2, TSLP, BBC3, RAB32, STXBP2, FUT3, KLHL14, SLC16A6, MOCOS, STC2, H2AC25, GAB2, PTPRN, RCAN1, EPHA8, DOCK8, RNF125, KLF4, P4HA2, FTH1, GHITM, LONP1, FDXR, RENBP, RGS8, IL31RA, SLC38A2, FOXF1, ACKR3, UPP1, ZNF385C, PLCG2, PLA2G4A, FXYD5, RGS16, CASP4, CCDC62, ONECUT3, EFCC1, HTR7, C16orf96, PAPPA, EIF1B, DHRS3, ALX1, CHURC1-FNTB, FBXO10, TLR4, HMGA1, FGF18, TEX11, DOCK11, SPATA22, PLIN5, TRIM72, TBX2, TRIB3, GALR1, SLC7A3, RHOXF1, DDIT4, PPARG, NKX2-5, LRRN4CL, KCNJ4, ULBP1, QRICH2, SLC16A1, SACK1B, PSPH, HLA-DQA1, RASL11A, TTC39A, H4C2, FBXO2, TNFRSF10D, UNC5B, GARS1, IKZF3, CPEB1, LMO4, GATA4, JAG2, OVOL2, GRPEL2, TBL1Y, SELP, DOK5, PMAIP1, KLF15, CLMN, CADM2, H2BC26, LRRC61, HLCS, KCTD16, SLFN5, TAMALIN, KIAA1549, ETV7, CABLES1, EFNA5, EIF4EBP1, ANKRD7, FBLL1, XPOT, ALAS2, CARS1, XBP1, WIPI1, KCNK10, NALF2, EGFL6, PPIAP40, DGKE, HK2, SGCG, TBL1X, ZIC5, TP53, ASNS, PCDH1, C19orf73, DMRT3, KLHDC7B, FOXD1, RPA4, STRIT1, NARS1, ARAP3, MTHFD2, NUPR1, TXNRD1, SLC8A2, DIRAS1, CD55, GTPBP2, PIK3CG, SLC7A11, CHAC1, YARS1, IFNLR1, GCNA, PLAC1, INHBE, ISLR2, TLDC2, TMCC3, GBP5, NCOA7, SCG2, PPP1R15A, TNFRSF10A, ICOSLG, TRPM2, NMNAT2, IL2RB, PANX2, CEL, EML2, MTNR1B, TNFRSF10B, RIMS3, PTER, LRRK1, MSC, STEAP3, CEBPG, PYCR1, SLC6A20, AIMP2, GLB1L3, EIF1, FGF7, LCN9, GDF15, SGTB, ARHGEF2, IFRD1, RNF187, CHRNA9, FAM89A, EEF1A2, IL17RE, DDR2, IARS1, WARS1, IGFN1, SIPA1L2, KLF11, ALDH3A1, ZBTB7B, RAB3IL1, MARCHF1, LHX8, SLC47A1, PABPC1L, PLA2G4C, MIA2, SORCS1, KCNT2, RAPGEF4, CRYBG2, TRIM38, PITPNM3, SLC10A4, WDFY2, UCHL1, H1-0, PLD6, TNFRSF9, ZNF829, GOT1, FAM110B, KCNJ3, OLIG2, GABRA2, CADPS, EXOSC6, SLC22A31, ADARB2, TFAP4, KCNE4, THEMIS, EIF2S2, SLC38A1, CDK5R1, SPOCK2, SLC1A5, SH3PXD2A, DDIT3, IZUMO1, TRIML2, CTSC, GALNTL5, CCSER1, OTOG, SLC7A5, SHOC1, WNT7B, TBXAS1, OSGIN1, CDKL2, ATP6V0D2, EPRS1, CDKN2A, INPP5B, RUBCNL, LAMP3, GPR157, ARG2, MOSPD1, ALDH2, MOV10L1, MPP7, DCT, MYO1A, ANKRD18A, EVI2A, JDP2, EXOSC5, ADM, MTMR8, NRN1, NXPH4, ISL2, HLA-DQB1, BLVRB, CHMP4C, FUT1, NFIL3, RMND5A, HELT, TCERG1L, EMILIN2, PNMA5, AEN, SH3BGR, EYA4, TAL1, EPB41L4B, NIBAN1, SH2D2A, TNFSF9, CLMP, P2RY12, SPINK2, ENTPD3, EIF3CL, HRH4, GCKR, CNGA3, VAV1, ZMAT4, INSC, TIMM44, BGN, CSNK2A3, RAB33A, RPP25, PHGDH, COXFA4L2, FOXB1, BRINP2, MAP3K15, HSD17B14, NKD2, C2orf66, CASS4, NPIPB2, TGIF1, DMGDH, TCEA1, ZNF419, HAP1, ZNF773, SACK1G, ZBTB21, EIF4EBP3, MAPK8IP2, PTH2R, TMEM88, TLCD2, DKK1, SLC13A3, CALCA, SHMT2, RBM47, SCN4A, MARS1, LARP6, BLTP3A, RASGRF2, SH3KBP1, ALDH1L2, STK32A, CASP10, MID1IP1, LYN, FLRT1, GABRA4, STX3, ESRP1
Column: 42003_2024_7231_MOESM4_ESM.xlsx-Astrocytes_FB1_FC_2_adj0_05_831-name

Genes (229): CIMAP1B, DYDC2, THEMIS2, CFAP70, FIBIN, CHST9, CYP21A2, MORN5, PROB1, PRRT1, CFAP161, PLEKHD1, HOATZ, ADCYAP1R1, TTC29, RASL10A, LENG9, CFAP90, ORM1, ZMYND12, SPAG4, USP43, DRC7, GRIK1, ADAM33, AQP5, ERICH3, EFS, SCNN1B, HHIPL1, PTPRN2, IQANK1, TEX26, ANKEF1, DNAI1, CFAP65, DCDC1, HEPACAM, NME9, KCNE1, CATIP, RSPH10B, HP, PPP1R1B, TMEM229A, MEI4, DNAH12, DAND5, EFHB, ENTPD2, ANKRD53, NRSN1, RGCC, GAS2L2, AK7, WDR38, SLC22A3, FRMPD2, DOC2A, WDR93, DLEC1, ANGPTL4, DTHD1, CCDC177, SCN1A, GABRG1, KIF19, CFAP92, PCED1B, DYNLT5, ADA2, SLCO1A2, SYTL3, PRR18, CFAP300, BANK1, DLL1, FAM81B, IRAG2, TNNI3, LRRC74B, CHAD, ZNF474, H2BC5, SAA1, ITGB7, ORM2, NXPH3, VSIG8, CFAP73, AGT, LRRC71, IRF8, EFCAB12, FBXO15, HES5, C10orf105, CFAP299, CAPSL, SIAH3, SMKR1, DCST2, DNAAF3, CALY, CCDC170, CABCOCO1, RXRG, PRRG3, PDZRN4, SLC17A8, HACD4, ARL9, KLHL32, TPPP3, ATG9B, LMO3, LRRC43, TRIL, ZNF483, SACK1H, DNAH2, KCNK2, MMP17, NFE2, PI16, PRELP, CSMD1, LOC102723475, VSIR, DNAH9, CFAP43, ABCC6, RGS22, UBXN10, TSPYL5, STOML3, MATN4, SMOC1, DNAJB13, LGI3, MAP3K19, PLEKHG6, MT1M, LRRC46, KCNQ3, TEKT1, SPON1, GRHL3, DIPK1C, TRAF1, MYCBPAP, CFAP74, SFTPD, ISM2, PDE2A, DNAI2, CNMD, RSPH4A, SLPI, PCDH8, NKAIN4, FBXO32, COL28A1, LRRC10B, SERPINB1, KIAA1755, CFAP45, VWA5B1, TMEM130, IL16, GRAMD2A, SLC25A48, PITPNC1, ADGB, PEX11G, RNF175, MDFI, SNX31, MYO15B, NYNRIN, SPAG17, EFCAB10, CIMIP2C, ODAD1, RSPH10B2, KIAA2012, ERICH2, SLC13A5, SAA2, LEKR1, MYLK3, SYT6, CFAP52, NKX6-2, SULF1, CLXN, SERPINI2, CCDC13, DDIT4L, LRRC55, DNAH11, SDR42E2, KLHDC7B, MASP1, EPHX2, GMNC, ECRG4, HPSE2, SGSM1, VWA3B, A2ML1, DNAAF1, PDK4, CFAP157, CLDN5, XDH, BTBD17, LRRC56, TYMP, SEMA4A, MORN3, SLC14A1, KCNS1, VWA3A, LRRC34, TOX2, CFAP100, CFAP99, MYCN
Column: 42003_2024_7231_MOESM4_ESM.xlsx-Astrocytes_GCSi_FC-2_adj0_05_30-GeneID

Genes (228): IL16, SLCO1A2, LGI3, BANK1, SDR42E2, MYCBPAP, DNAAF3, CNMD, KCNK2, ITGB7, COL28A1, TPPP3, PDZRN4, ANGPTL4, MMP17, SYT6, EPHX2, KCNS1, PDK4, IRF8, SAA2, SPAG17, EFHB, AGT, CFAP70, HOATZ, ENTPD2, PLEKHG6, HP, ERICH3, PCED1B, FAM81B, HHIPL1, KLHDC7B, SEMA4A, CHAD, MYCN, DOC2A, SPON1, DNAI2, ANKEF1, MT1M, ARL9, VWA3B, FRMPD2, CFAP157, TTC29, KCNE1, MYO15B, GABRG1, EFCAB12, DCDC1, TNNI3, PITPNC1, CYP21A2, TRAF1, DCST2, CFAP52, SACK1H, CCDC13, SPAG4, GRHL3, MORN3, CLDN5, CFAP92, EFCAB10, NKX6-2, CALY, AQP5, CLXN, DLEC1, SCN1A, CHST9, LENG9, TSPYL5, DNAJB13, NFE2, LRRC10B, CABCOCO1, SMOC1, EFS, TOX2, THEMIS2, PCDH8, LRRC56, FBXO32, PRR18, RGS22, CFAP74, RXRG, RSPH10B2, DYDC2, TEKT1, LRRC74B, DYNLT5, DNAH11, SULF1, LRRC71, LRRC55, ABCC6, DRC7, RASL10A, TEX26, PTPRN2, LRRC34, SNX31, GRIK1, ADAM33, SFTPD, TMEM229A, CFAP300, LRRC43, ATG9B, CFAP299, DNAAF1, DIPK1C, RSPH4A, GAS2L2, SERPINB1, RSPH10B, SYTL3, ADGB, MEI4, KLHL32, USP43, LRRC46, MAP3K19, SCNN1B, SLC25A48, CFAP90, C10orf105, CFAP45, MDFI, MYLK3, SLC22A3, PRRG3, CFAP65, CCDC177, DNAH9, MASP1, DNAH2, MATN4, IQANK1, SLC17A8, CCDC170, CIMIP2C, NKAIN4, PDE2A, ADA2, CFAP161, ZNF483, VSIG8, CIMAP1B, WDR93, PRELP, KIAA1755, PEX11G, DNAH12, GMNC, RNF175, ERICH2, ZNF474, PLEKHD1, DDIT4L, KIF19, MORN5, VWA3A, SLPI, H2BC5, NXPH3, ANKRD53, CFAP99, A2ML1, TYMP, HPSE2, PROB1, HES5, AK7, DLL1, NYNRIN, TRIL, NME9, ISM2, DAND5, DTHD1, SAA1, PPP1R1B, PRRT1, CFAP73, SERPINI2, SLC14A1, BTBD17, HEPACAM, CFAP43, ZMYND12, ODAD1, XDH, NRSN1, SIAH3, HACD4, FIBIN, SMKR1, TMEM130, IRAG2, ECRG4, CATIP, ADCYAP1R1, VWA5B1, CAPSL, CFAP100, GRAMD2A, SLC13A5, ORM1, KIAA2012, DNAI1, LEKR1, KCNQ3, RGCC, VSIR, PI16, FBXO15, ORM2, UBXN10, SGSM1, STOML3, CSMD1, WDR38, LMO3
Column: 42003_2024_7231_MOESM4_ESM.xlsx-Astrocytes_GCSi_FC-2_adj0_05_30-name

Genes (125): KCNH1, PITPNC1, IER3, DNAH11, SGK1, GPR3, PLN, CATIP, CPA4, CDKN2B, IL1R1, FBXO32, DUSP4, FOSL1, HHIPL1, ICOSLG, PRRG3, ARSJ, CMKLR1, PDZRN4, SCD, DLC1, PCED1B, TMT1B, MAFF, ADAM33, ETS1, GAB3, EFNA1, ATF3, MYBL1, KCNQ3, FOS, HRH1, RGS4, TNFRSF12A, LRRC46, BIRC3, ICAM1, ATP8B1, XDH, C3orf80, PCDH8, GJA5, JUNB, GPNMB, ASPHD1, BDNF, CFAP300, WDR38, GCNT4, VWF, SPRED3, CLCF1, NALF2, PMAIP1, MATN4, SLC17A8, KCNF1, DCST2, SV2C, MPP4, TRIL, CXCL8, DUSP1, SERPINI2, RSPH4A, VGF, VXN, ACTA2, ARC, EGR4, IL18, P4HA3, RSPH10B, TAGLN, SPHK1, DYNLT5, SEMA4A, TNFAIP3, GSTA1, ADAM12, RNF175, GRPR, DUSP6, CCN2, CHI3L1, STXBP6, GFPT2, IL11, LRRC56, SREBF1, EGR2, WNK4, NRG1, MMP10, CCN1, CCL2, RELB, DKK1, DTHD1, TIPE3, ABCG1, SPRY4, NYNRIN, ICAM5, MYO1D, PTPRN, EGR3, TRAF1, LGI3, CHST8, GADD45A, TFPI2, CHRNA9, LPL, SERPINE1, SH2D5, COL28A1, SPOCD1, CDCP1, LIF, THBS1, EGR1, GRAMD2A
Column: 42003_2024_7231_MOESM5_ESM.xlsx-Document2_Venn_List_Astro_FB1_F-GeneID; 42003_2024_7231_MOESM5_ESM.xlsx-Document2_Venn_List_Astro_FB1_F-name; 42003_2024_7231_MOESM5_ESM.xlsx-Astrocytes_GCSi_FC_2_adj0_05_14-GeneID; 42003_2024_7231_MOESM5_ESM.xlsx-Astrocytes_GCSi_FC_2_adj0_05_14-name

Genes (732): CENPA, PRRT2, MAMDC2, PNPLA3, CALN1, LRRTM3, CFAP157, GDPD5, CFAP65, PLCE1, HJURP, HSD3B7, MYH2, CDC6, BRINP1, TEKT4, KCNJ6, FOLR1, VWA3A, GAS7, KIF14, TEKT2, CPA4, HEG1, MCM4, LIX1, TACC3, C6orf15, TCF19, EMP2, FLVCR2, LUZP1, ST18, CRIPTO, CLSTN2, B3GALT2, ACTG2, HSPA2, WNT2B, IL16, CIMIP2B, CAPSL, EPHB6, ASXL3, UNC5A, FAM124A, NYAP2, TNNT3, LOXL4, NEUROD2, MVK, GREM1, IKZF1, TMEM229B, TFR2, CALD1, DKK2, CCIN, LDLR, DACT2, GPR183, AQP3, PDGFD, GPR37L1, CIT, SEMA5B, ZNF367, SHROOM3, ABI3BP, PIK3IP1, GCNT4, KANK4, SYT6, STOML3, COL6A6, MXD3, OIP5, MMP24, TIGIT, REXO5, SLC15A5, PASK, SMIM5, KRT80, NME9, PLN, TNNC1, NRSN1, ACAN, CD248, MAK, MYRIP, EVA1A, C2orf80, FADS2, MAPK4, LAMB4, ADAMTS16, OCSTAMP, C7orf57, SLC5A1, BMP4, CDCA2, RS1, THY1, GMNC, RRM2, VWA1, P3H2, TUBB4B, ANLN, FOSL2, AMOTL2, LRRC15, AJAP1, LAMB1, PI15, ARSI, MYL9, ST8SIA3, CDKN2C, SUSD2, FGD3, NEGR1, LBH, CLXN, MYLK3, MYL6, GBP1, JAKMIP1, LAYN, EGR3, RASSF2, REC8, SRRM4, GADD45B, SLFN12, S1PR3, MMP15, ZYX, FILIP1, MATN3, TRIM34, NEXN, NDRG2, USP43, PAQR4, AHNAK, FAM178B, P2RX7, TEKT1, PODXL, PPP1R14A, CACNG4, FSCN2, SYTL3, MFSD2A, SIAH3, CIMAP1B, KLK5, ILDR2, SLCO1A2, CNNM2, DIAPH3, SST, GJB2, MATN4, CIBAR2, GAS2L2, TGFB1I1, ENO4, IL32, FGB, SCUBE3, LDLRAD2, PLCXD3, UHRF1, FBXO43, RGS5, GPR17, SGK1, CFAP46, GSTA1, ST6GALNAC2, AK7, TENT5B, HACD1, TPM4, LMNTD1, ATP10B, ARHGAP11A, CSRP1, KCNA3, CENPI, CCND3, CFAP100, NUSAP1, HS3ST5, COL9A1, KRT77, KMO, SPC24, MYH10, MAFA, VWA5B1, SAMD5, DLEC1, EFCAB12, ACBD7, MMP19, SLC35F3, CHST9, GHR, ZNF474, IGSF9, MRGPRF, HPSE2, BST1, KCNC1, MNS1, OLFML1, MLIP, CLDN5, GABRB2, PCP4L1, INA, DYNC1I1, IL33, IRS1, ESCO2, AGBL4, LMOD1, DNAAF3, TNS1, CFAP54, CHTF18, GAB3, ZNF730, ACTA2, MEGF6, TMSB15A, GAL3ST3, MKI67, PDGFRB, TMEM139, PRX, TIPE1, ADAMTS2, EDN1, TNN, KIT, GSTT2, KIFC3, FOXM1, KIFC1, FRMPD2, SORBS2, SYT12, NRGN, ZNF475, FZD10, CNR1, VSTM1, IGF2, KIF19, POMC, MMP17, CHRDL1, C1QTNF3, ZNF69, FAM110A, TJP2, ARMH4, KIAA2012, LRRC46, IDI1, SMOC2, RPE65, CNN2, KCNJ13, PIF1, CHRNA3, SLC14A1, PDGFB, ZNF732, PLA2G3, IFFO2, CFAP141, C1orf232, PLEKHD1, HMSD, MPP4, EFHB, SVEP1, CNTN2, CRISPLD2, SERPINI2, TUBB6, GRM2, CFAP52, DHCR7, LRRC74B, BARD1, PAK3, CFAP74, RSPO3, FHAD1, PRR11, CCL2, C18orf54, CP, CELF3, ADRA1A, TLR5, CENPO, TMPRSS7, CDS1, OSR2, SEMA3F, MORN5, TRPC4, SLCO2A1, COL5A3, CCDC85A, COL12A1, LOXL2, TPM1, RPRML, TNNI3, LGALS1, COL21A1, DNAH9, KIF24, RUNX2, TEK, CXCL14, FLRT3, ANKRD66, ACAT2, BRIP1, TSPAN19, CRYAB, FAM111B, VSIG8, BEST4, LMX1A, FSTL3, GLIPR2, MMP10, PLEKHG3, ZMYND10, C3orf70, VEPH1, SCRT2, OAS3, CNTF, TNNI1, SLFN13, ADRB2, TMEM163, TRPM3, COL5A1, UBXN10, STOX1, SRF, CCN2, NRXN1, PIMREG, KIF11, SHANK2, RFTN1, NR4A1, CFAP73, BIRC3, UBE2C, GALNT5, IL27RA, ITGB7, GLYATL2, ENC1, CD86, PALLD, RASSF4, HOATZ, TMEM108, MYBL1, SRPX2, HMGCS1, CCNB1, TMEM179, KIF23, STAC2, SPTLC3, CFAP57, DNAI7, SPMIP6, L1CAM, WNT1, ANKRD33B, IGF1, SCN1B, ST8SIA4, MAPK15, NEK5, DRC7, SPAG5, ADAM19, DNAI1, CNN1, CMYA5, FJX1, TAGLN, TPPP3, TREH, SYNC, AKAP5, TOP2A, NTN4, CLEC18C, TCAF2, P2RX3, MYH7, KCNF1, PDZRN4, SREBF1, RNASE1, SPAG8, EPHA4, FOSB, MASP1, PPFIA2, PLEKHG5, EFCAB9, ADGB, PI16, PCSK7, ZNF469, DYDC1, PTGES3L-AARSD1, LMNB1, DDX25, NREP, MAP3K7CL, FAT2, RIPPLY1, DCDC2, MYL1, CENPK, FBXO32, PDLIM7, ZNF541, PHKG1, TGFB3, CDCA3, MFAP5, SACK1D, C1QTNF1, OPCML, DCX, THBS1, HRCT1, CFAP99, GLYATL1, DYNLT5, CAVIN1, IQANK1, STARD8, ALPL, KCNK4, BOK, IRAG1, CCNB2, ROPN1L, SCARA3, CPNE4, KNCN, C1QTNF2, TRNP1, CLDN19, DNAAF1, PCLAF, TTC29, DOK7, NPTX2, TICAM2, GINS4, KLHDC8A, ADAMTS9, NFATC2, GABRQ, PTGER4, H1-8, CSRP2, WDR38, DNAH2, LMCD1, MAOB, HMGCR, TMEM97, APOBEC3B, DCAF12L1, ALDOC, S1PR1, MYH11, C2orf15, FGF13, CTSV, TRAM2, DEUP1, EGR1, PLXNA4, BUB1B, EGR4, TGFBR2, RECQL4, RGS4, TSPAN2, SFRP4, ARHGAP22, GABRG1, KIAA1755, SDR42E2, EPSTI1, AQP1, VAT1L, RSPH10B2, ARHGAP6, TUBB3, NELL2, DGKK, VGLL3, CIMIP5, GPR137C, DUSP5, CD36, LRRC3B, CXCL12, MATN2, A2M, PIK3R3, COL26A1, MCAM, PCDHGB1, FBN3, EPHA1, CCNE2, UNCX, DZIP1L, OTOF, CCDC177, FMO2, PLEK2, SGIP1, MCF2, TUFT1, KCNK1, CXCL10, PTPRN2, NTRK3, CHST6, GLIPR1, NKAIN4, DHCR24, CFAP45, GREP1, PRELP, CIDEA, LHFPL3, CNIH2, KLF7, FRMD3, MDGA1, ADAMTS4, HSPA12A, IGFBP3, FILIP1L, GABRA3, PROM1, MYH9, ATCAY, SLC43A2, LRFN5, RSPH4A, CFAP299, CKAP2, RACGAP1, CBLN2, ZNF93, SLC8A3, CYTL1, APLNR, STMN2, IGSF9B, TPM2, COLEC12, LMO3, CLEC19A, SELPLG, TACR1, NLGN4X, CHODL, PTGES3L, ST6GALNAC3, KCNMB1, AMER2, LRRC71, WNK4, INMT, PCSK9, PKMYT1, CFAP47, PLD5, HBEGF, LAMP5, CORO1A, ELAVL4, NR4A3, FBXL22, LUZP2, STXBP6, JPH2, SLC2A6, SMTN, SYTL4, CFAP276, KLRB1, CAPN6, LYPD1, MAEL, DDAH1, FLNA, PRSS35, NCMAP, ADGRL3, VASH2, ABCD2, CFAP77, NPY1R, LHX5, FBLN7, MCTP2, TFPI2, LUM, DYDC2, SIGLEC10, RRAD, PLEKHG2, RMDN2, ACTC1, RIMKLA, AOPEP, C6orf118, PDGFRA, RPH3A, KIF20A, ADAMTS8, KCNMA1, PHLDB1, KCNK9, EPCIP, DNAJB13, RASSF3, ERICH3, CRIP3, STX11, C10orf105, SGO2, MAP3K19, NPAS4, CA3, CFAP161, CENPF, ADAMTS12, NSG1, ODAD1, ACTB, PRR29, DNAH6, MVD, LYPD6, MSRB3, STARD4, CHN1, CCN1, ALDH4A1, GBP2, S100B, ADTRP, CNTN3, GGT5, CCDC170, FNDC1, TNFRSF25, MSMO1, INAVA, KLHL35, NGFR, GDF6, SPIN4, C21orf58, GLDN, SHCBP1, SH3TC2, EPPIN, CLVS1, E2F1, LIMS2, KNL1, PLP1, OLFML2B, DERL3, ELN, RASL12, PLSCR1, RSPO1, TMPRSS15, RCSD1, KCNK3, RIBC1, ST8SIA2, IL17B, PSRC1, CDK1, SYNPO2, CD37, STARD13, FBLN5, BTBD17, KLHL32, IRAG2, CSMD3, CFAP144
Column: 42003_2024_7231_MOESM5_ESM.xlsx-Astrocytes_FB1_FC-2_adj0_05_989-GeneID

Genes (733): PLEKHD1, RPRML, ACTA2, LRRC3B, SLC15A5, GLIPR2, PSRC1, TUBB6, JPH2, KCNK4, LDLRAD2, ATP10B, LYPD1, KIAA2012, PIF1, ALPL, MCM4, IQANK1, KIFC3, CFAP161, NEUROD2, DYNC1I1, KCNF1, PRSS35, EPHB6, TMPRSS15, CLDN19, CLVS1, DKK2, PLXNA4, LMNB1, ILDR2, DERL3, FBN3, CLXN, SLC14A1, FADS2, ALDH4A1, MYH11, PODXL, CHST9, COL6A6, KLF7, TNNC1, LUZP2, NUSAP1, TNS1, CCNE2, REC8, PAK3, NELL2, GPR17, TMEM179, SPAG8, TRIM34, RSPO1, CLEC19A, TIPE1, LIX1, CALN1, SELPLG, CHTF18, KNCN, TRPM3, PALLD, CAPSL, OSR2, PDGFB, MAPK15, CD37, L1CAM, CNTF, CDKN2C, IL32, DDAH1, INMT, KMO, KIF24, ARSI, TICAM2, AJAP1, GGT5, COL26A1, DYNLT5, ROPN1L, EGR4, COL9A1, C2orf15, CCNB2, INA, S100B, KIF20A, MMP19, ST18, UBE2C, BRIP1, MAOB, KIFC1, PRX, CFAP65, KIT, ST8SIA3, ST8SIA4, H1-8, FAM110A, SLC43A2, LUZP1, FRMPD2, DZIP1L, SLCO1A2, CXCL10, FILIP1, SVEP1, FGF13, COL21A1, MAP3K7CL, KCNMB1, GADD45B, MCTP2, CNNM2, SH3TC2, STX11, SCUBE3, CRIP3, GABRQ, MYH7, GSTA1, P2RX3, CCN1, SGO2, PPFIA2, ALDOC, VWA3A, AMOTL2, NME9, PCDHGB1, MPP4, RSPO3, KLRB1, RGS4, MSMO1, ZNF93, PHKG1, GREM1, CSMD3, TPM4, TUBB4B, PLEKHG3, CFAP47, E2F1, TFPI2, FBXL22, TCF19, NTRK3, PIMREG, GSTT2, MAK, RASSF3, CFAP45, IRAG2, SREBF1, CLSTN2, PI15, LHFPL3, CFAP54, ZNF469, GABRA3, ARMH4, SYTL4, HSD3B7, ITGB7, CXCL12, C10orf105, IFFO2, KIF19, PIK3R3, NPAS4, CCN2, SMIM5, RNASE1, PLEKHG2, KCNK3, SUSD2, CNTN3, CHRNA3, MEGF6, P3H2, BOK, IGF1, CENPK, TACC3, AK7, PDZRN4, ST8SIA2, MYRIP, GPR137C, TIGIT, NRSN1, MMP10, C21orf58, HMGCR, DNAI7, CIMAP1B, TCAF2, LAMP5, GAS7, NDRG2, OPCML, MYH9, TFR2, GBP2, SPMIP6, CFAP46, RPH3A, EDN1, SFRP4, PCLAF, UBXN10, LBH, RMDN2, BTBD17, FOSB, CIMIP5, COL5A3, ADAMTS8, FLVCR2, KLHL35, NEXN, TTC29, FJX1, KRT77, FMO2, CFAP57, C1orf232, IGSF9B, CYTL1, FOLR1, TMEM163, PLEK2, FAM111B, HBEGF, HOATZ, PCSK9, CELF3, CD36, PLSCR1, KRT80, SHCBP1, INAVA, ABI3BP, TSPAN2, CORO1A, EPCIP, MSRB3, EFHB, SMTN, IL27RA, UNCX, BEST4, FBXO32, CKAP2, OTOF, TMEM97, IL17B, OAS3, GPR183, DCDC2, PASK, ELAVL4, EGR3, TEKT1, MVK, KLHL32, CFAP74, CD86, RIMKLA, DNAH2, JAKMIP1, TEK, HPSE2, LAMB4, PIK3IP1, MXD3, FGB, LDLR, MAPK4, RASSF2, KLK5, DACT2, AMER2, ANKRD66, CDS1, GDPD5, MMP15, AHNAK, CDCA2, RGS5, REXO5, TACR1, POMC, TMEM139, PLP1, C1QTNF2, CNN2, WNK4, ZNF367, MVD, LIMS2, SACK1D, MMP24, ACAN, HJURP, CFAP299, VSIG8, CTSV, CDC6, LMX1A, MASP1, AKAP5, ADGRL3, CHRDL1, MAP3K19, GMNC, SPIN4, NRGN, LMNTD1, NCMAP, FRMD3, CPNE4, DDX25, RASL12, OLFML1, FSCN2, FSTL3, CCIN, MT-CO1, STAC2, ACAT2, DNAJB13, VGLL3, NRXN1, TGFB1I1, ARHGAP11A, NSG1, TGFB3, MMP17, ODAD1, TRAM2, BST1, FBLN7, MNS1, LUM, CMYA5, ADRA1A, CCL2, PTGES3L-AARSD1, PAQR4, CALD1, CPA4, SYNC, CNN1, A2M, SRF, PLCE1, CFAP276, RRM2, CA3, MYLK3, CIT, TUBB3, BUB1B, LMCD1, CNR1, CIMIP2B, ACBD7, SCRT2, BIRC3, KIF11, CFAP157, CLDN5, RCSD1, DGKK, ASXL3, TRPC4, MFAP5, GAS2L2, ADAMTS12, PI16, ERICH3, DNAAF1, CRYAB, PDGFD, MAMDC2, LAYN, GABRB2, HRCT1, GLYATL1, ARHGAP22, GAL3ST3, LRRTM3, ADAMTS16, PLN, EMP2, TEKT4, TMSB15A, CACNG4, THBS1, COLEC12, SDR42E2, KCNMA1, TUFT1, HEG1, ESCO2, NLGN4X, BMP4, C1QTNF1, WNT1, DRC7, PROM1, PDGFRB, MYH10, MYBL1, C3orf70, HMGCS1, GLYATL2, PNPLA3, TSPAN19, UNC5A, LRRC74B, FOXM1, KLHDC8A, KIF23, GJB2, FLRT3, CP, NKAIN4, COL5A1, C18orf54, CNIH2, RS1, IKZF1, SCARA3, CENPF, SGK1, KIAA1755, GREP1, PRRT2, STXBP6, PDLIM7, CRISPLD2, CFAP77, CD248, TPM2, SEMA3F, ENC1, TNFRSF25, STMN2, LRRC71, DCAF12L1, CHN1, ZNF730, ADAMTS9, NGFR, CSRP1, DIAPH3, ZNF474, ADTRP, CENPA, TRNP1, WNT2B, TNNI3, PRR11, ZMYND10, GBP1, ABCD2, SYT12, SRRM4, IGFBP3, OLFML2B, HACD1, PRELP, ENO4, OIP5, CFAP144, C2orf80, RPE65, FHAD1, GLDN, SIAH3, NPY1R, PLEKHG5, GALNT5, DOK7, HMSD, CDCA3, ATCAY, RECQL4, PLCXD3, FBLN5, LGALS1, ZNF541, SPAG5, LOXL2, ZNF69, STOML3, MORN5, SEMA5B, RUNX2, SHANK2, ADAMTS2, SLC2A6, LMOD1, AGBL4, CENPI, GAB3, ADAM19, SORBS2, SLFN12, GRM2, PRR29, MRGPRF, S1PR1, PTGER4, THY1, DNAH9, STOX1, PCP4L1, DLEC1, KANK4, ST6GALNAC3, DNAH6, NR4A3, RFTN1, SHROOM3, BARD1, SST, APOBEC3B, GABRG1, TENT5B, KCNJ13, STARD8, ST6GALNAC2, OCSTAMP, SCN1B, FBXO43, NYAP2, LYPD6, KCNA3, RSPH10B2, TGFBR2, NPTX2, P2RX7, MATN4, LOXL4, UHRF1, PCSK7, HSPA2, C6orf118, KCNC1, IRS1, SYTL3, LAMB1, SLC5A1, STARD13, IGF2, VEPH1, SMOC2, EFCAB9, ANLN, S1PR3, GHR, FAT2, TJP2, KNL1, VSTM1, IDI1, CXCL14, NEGR1, SLC8A3, PLD5, AOPEP, TNNI1, RACGAP1, CLEC18C, KCNK9, AQP3, TNNT3, ELN, HSPA12A, C1QTNF3, GCNT4, DYDC1, EPHA4, VAT1L, CFAP52, ACTB, FAM124A, CHODL, GLIPR1, LRRC46, FILIP1L, TMEM108, DNAI1, CFAP100, MAFA, EPPIN, APLNR, CCNB1, IGSF9, EFCAB12, DNAAF3, NR4A1, IL33, WDR38, DEUP1, MLIP, RASSF4, EVA1A, RSPH4A, NREP, CNTN2, MFSD2A, VWA1, VASH2, STARD4, CFAP73, CRIPTO, AQP1, NFATC2, TREH, FOSL2, MT-CO3, CAVIN1, CENPO, ADRB2, SPC24, DCX, SYNPO2, LHX5, SYT6, LRRC15, PTGES3L, CFAP99, TEKT2, CCDC170, CBLN2, SAMD5, DHCR7, MDGA1, SGIP1, ARHGAP6, TMPRSS7, LRFN5, FAM178B, ADGB, USP43, SPTLC3, DHCR24, EPSTI1, PPP1R14A, MAEL, IRAG1, NEK5, PTPRN2, CCND3, VWA5B1, CCDC177, MKI67, CDK1, MYH2, SLCO2A1, FNDC1, KIF14, DYDC2, MYL1, TAGLN, COL12A1, BRINP1, SRPX2, HS3ST5, FLNA, MATN2, CIBAR2, MCAM, FZD10, GINS4, TPM1, CSRP2, PKMYT1, ACTC1, GDF6, SLC35F3, C7orf57, CCDC85A, TPPP3, ZYX, IL16, SIGLEC10, MYL9, ZNF732, CHST6, PLA2G3, NTN4, CAPN6, MCF2, TLR5, SERPINI2, EGR1, MATN3, ANKRD33B, B3GALT2, FGD3, TMEM229B, PHLDB1, LMO3, EPHA1, TNN, KCNK1, CIDEA, SLFN13, C6orf15, KCNJ6, RIPPLY1, PDGFRA, ADAMTS4, GPR37L1, ACTG2, RRAD, DUSP5, RIBC1, TOP2A, CFAP141, MYL6
Column: 42003_2024_7231_MOESM5_ESM.xlsx-Astrocytes_FB1_FC-2_adj0_05_989-name

Paper: PMC11608238 (part 1 of 2)
